Gene lists read by software from the paper's tables and supplementary files (Rummagene). Names were converted to human gene symbols, whatever the organism studied; row order is not kept.

Genes (7): B2M, GAPDH, SLIT1, SLIT2, SLIT3, SPARC, VEGFA
Column: awr094.nxml--Human_gene
Caption: factors (VEGF, thrombospondins 1, 2 and SPARC) were expressed by the transplanted human NPCs (**Table 1**)  Detection of human genes in human NPC-transplanted rat tissueGAPDHB2MVEGFAThrombospondin 1Thrombospondin 2SPARCSLIT1SLIT2SLIT3

Paper: PMC3102243
